Paper: PMC5392285
Gene lists read by software from the paper's tables and supplementary files (Rummagene). Names were converted to human gene symbols, whatever the organism studied; row order is not kept.

Column: oncotarget-08-17771-s003.xlsx-venn_down_regulated-Unnamed_2
Caption: Under the condition of |log**2**
Genes (444): ABCA1, ABCG1, ACP5, ACP7, ACSS1, ACTA2, ADAM19, ADAM33, ADAM8, ADAMTS3, ADGRA2, ADGRG1, ADGRG6, ADGRL2, AKAP5, AKR1C3, ALDH1A3, ALDH6A1, ALOX5, ANAPC5, ANK2, ANKRD1, ANKRD6, APBB2, APOBEC3B, APOOL, ARFGEF3, ARHGAP22, ARHGAP8, ARHGEF40, ARHGEF6, ARMCX1, ARMCX4, ATP2C2, ATP6V1A, ATP8A2, ATP8B2, AXL, BACH2, BCL7A, BDH1, BIN3, BIRC5, BLM, BMP2, BUB1B, C1QTNF1, C1orf174, C3orf70, C4BPB, C9orf40, CA2, CAAP1, CACNA1D, CACYBP, CAPN6, CCDC25, CCDC68, CCNA2, CCNB2, CCND2, CCNE2, CD164, CDC25A, CDCA8, CDH11, CDK1, CDKN2D, CDKN3, CENPF, CENPQ, CENPU, CEP112, CEP290, CEP68, CFAP126, CFAP20DC, CFDP1, CHFR, CHRD, CHST1, CMKLR2, COL13A1, COQ8A, CPEB4, CPNE3, CREB5, CROT, CTSB, CYFIP2, CYLD, CYP26B1, CYP27A1, CYS1, DAB2, DAPP1, DLGAP5, DMRT2, DNAJC12, DPYSL2, DSC3, DSP, DTL, DUOX2, EDARADD, EEF1E1, EIF5A2, ELK3, ELOVL4, EMP1, EMX1, ENPP5, EP400, EPCAM, EPHX2, EVI5, EXO1, EXOC3L4, FAAP24, FABP5, FADS1, FAM110C, FAM131B, FAM135A, FAM156B, FAM169A, FAM234B, FAM25C, FANCI, FGD6, FGF13, FGF5, FIBCD1, FLG, FLT4, FN1, FOXP1, FRMD3, FRY, G0S2, GATB, GDA, GGH, GINS2, GLYR1, GMPR, GPR137C, GRB14, GRIK4, GRIP1, GSAP, GSDME, GSTM4, HAUS5, HBE1, HDGFL3, HEG1, HGH1, HGSNAT, HIRIP3, HLA-DMB, HMGA1, HMGN5, HOXD1, HS3ST1, ICA1, ID4, IFFO1, IFI16, IGFBP3, IGFBP7, IGSF3, IL10RA, IL11, IL1RAP, IL22RA1, IL23A, IL32, ILDR2, INPP1, ITGA10, ITGA2, ITGB3, ITGB6, ITPRIP, JAZF1, KAT6A, KCNG3, KCNH3, KCNK1, KCNN1, KCNN4, KCNT1, KHDRBS3, KIAA0040, KIAA1191, KIF12, KIF15, KIF18B, KIF20A, KIF2C, KLF4, KLRC3, KREMEN1, KYNU, LAGE3, LAMB3, LAMP3, LANCL1, LAPTM4A, LARP4B, LDB2, LEF1, LIG1, LIMS2, LOXL3, LOXL4, LRP4, LRRC15, LRRC47, LRRC8B, LSM5, MAD2L1, MAD2L1BP, MAK, MAP9, MCL1, MCM2, MCM3, MCTP2, MED20, MEF2C, METTL13, METTL25, MFAP3L, MOB4, MSI1, MX1, MXRA8, MYBL1, MYO6, N4BP2L1, NADK, NBEA, NCAPG, NDC80, NEDD4, NEK2, NELL2, NFASC, NFYA, NGFR, NOC2L, NOTUM, NOVA2, NQO2, NRP1, NUDCD3, NUSAP1, OAS1, OAS3, OIP5, OPN1SW, ORC6, OTOG, OXER1, PBK, PCGF5, PCLAF, PCSK6, PDGFRB, PDGFRL, PDLIM3, PEX1, PHLDA1, PIGL, PIMREG, PITPNC1, PITRM1, PKIA, PKNOX2, PKP1, PLAAT1, PLAT, PLCL2, PLD3, PLEKHA5, PLEKHH2, PLXNA2, PNMA2, PNPO, POPDC1, PPP2R2A, PPP4R4, PRIM1, PRIMA1, PRKCA, PRKD1, PROS1, PSD3, PSG9, PSMC3IP, PSTPIP2, PTN, PTPRG, RAB8B, RAD51D, RASEF, RASGRF1, RASGRP3, RASSF2, RASSF4, RBL2, RBM11, RBM24, RCAN2, RFC3, RFC5, RGL3, RGS4, RHEBL1, RMI1, RNF128, RNF170, RNF182, RRAGD, RSAD1, RXRA, S100A2, S100A4, SAE1, SAMHD1, SATB1, SATB2, SBNO1, SCN1B, SCN3B, SCUBE3, SELENBP1, SEMA3A, SGCB, SIRT4, SKAP2, SLC16A2, SLC1A1, SLC1A4, SLC24A4, SLC2A10, SLC35D1, SLCO2A1, SMAP1, SMARCA1, SMIM14, SMURF2, SNRPA, SNRPD3, SOCS2, SORL1, SOX9, SPACA9, SPAG5, SPATA6, SPINT2, SPRY4, SPTLC3, SQOR, SSBP2, SSPN, ST3GAL5, STAG3, STARD4, STEAP1, STEAP2, STK35, STRA6, STRADB, STX1A, SV2A, SYBU, TACC1, TFAM, THAP11, THBS1, TIMELESS, TINAGL1, TK1, TLR1, TM6SF1, TMC8, TMCC2, TMEM117, TMEM25, TMEM45A, TMEM52B, TMEM63C, TMEM74B, TMEM98, TMOD2, TMPRSS2, TNC, TNFRSF11A, TNFRSF19, TNFRSF9, TOP2A, TRABD2A, TRIB1, TRIM17, TRIM71, TRPC1, TSC22D1, TSPAN5, TSR1, TTK, TTLL7, TUB, TYMS, UBA7, UBE2L3, UBR7, URI1, USF2, VAMP4, VGLL3, VPS37B, WASF3, WDHD1, WFDC2, WIPF1, WLS, WNT5A, WNT5B, WWC3, ZC2HC1A, ZC3H6, ZDBF2, ZIC4, ZMAT1, ZNF146, ZNF334, ZNF34, ZNF354A, ZNF365, ZNF484, ZNF697

Column: oncotarget-08-17771-s002.xlsx-venn_up_regulated-Unnamed_2
Caption: part and 99 were down-regulated (Figure 2B, purple part) (Table 1, Supplementary Figure 3, **Supplementary Tables 1**)
Genes (268): AADAC, ABHD5, ABLIM1, ACAT2, ACTL10, ADARB1, ADGRF1, ADM, ADSL, ALDOC, AMIGO2, AMN, ANTXR1, APOC1, AQP3, ARHGDIG, ARNT2, ATP11B, ATP13A2, ATP2A2, ATP6V0A4, ATRN, ATXN10, BDNF, C17orf67, C9orf43, CASP1, CBX6, CDK14, CEBPD, CELSR1, CELSR2, CEMIP2, CENPM, CHAC1, CHST15, CHST3, CHST4, CLASP2, CLCN4, CPD, CPT1A, CSPG5, CUL4B, CXADR, CYP1B1, CYP26A1, CYP26B1, DDIT4, DDR2, DENND4A, DHRS11, DIO2, DKK3, DNAJB12, DNAJB4, DNAJB6, DNAJC6, DOLK, DPM3, EEF1A2, EFEMP1, ELMO2, ENG, ENO2, EPAS1, EPB41L3, EPGN, EXOG, FADS3, FAP, FBLN1, FCMR, FDXACB1, FECH, FOSB, FOXRED2, FZD4, GANAB, GDF15, GJA5, GOLGA1, GOLIM4, GRAMD2B, GSDMC, H2AC11, H2AC6, H2AJ, H2BC11, H2BC5, HABP4, HAS3, HEG1, HEXIM2, HK2, HMGCS1, HTR2C, ID1, IFIT1, IFIT2, IFIT3, IL11, IL7R, IQSEC1, IRF9, ISG15, ITPR1, JUP, KCNQ4, KLHL31, KLRG2, KRT10, KRT13, LAMA4, LCA5L, LENG9, LIMCH1, LIPA, LPAR1, LRRC37B, MARVELD1, MATN2, MEGF9, MEX3D, MFAP5, MICALL1, MIF, MINDY2, MISP, MMP10, MMP7, MOK, MPZL2, MRPS30, MSMO1, MT1F, MTCL1, MX2, MYC, MYL9, NCBP2AS2, NCOA3, NEDD4, NEDD9, NME3, NMNAT2, NNMT, NOL3, NOLC1, NR3C1, NR4A2, NRG2, NUP210, OAS1, OAS3, OGFR, OGG1, OSER1, OVOL2, P2RX2, PADI4, PARD6B, PCDH7, PCNX3, PCSK5, PDE4B, PDE7B, PGCKA1, PINLYP, PIR, PITPNC1, PKDCC, PLAC1, PLPP3, PMP22, PNMA2, PPAN, PPFIA1, PPIF, PPME1, PPP2R5B, PRKCE, PRLR, PRR16, PRRT1, PRSS23, PRSS27, PTGDS, PTGS2, PTPRE, PTPRM, PXDN, QKI, RAB22A, RAB8B, RASD1, RASGRF1, RBKS, REEP1, RETREG1, RHOV, RIMS3, RNASET2, RNF222, RPS6KA2, S100A9, S100P, SAPCD1, SC5D, SDC2, SDC3, SEL1L3, SERINC3, SFXN3, SGPL1, SHFL, SHLD2, SIDT2, SIVA1, SLC29A3, SLC2A3, SLC2A6, SLC2A8, SLC30A2, SLC35C1, SLC36A1, SLC46A3, SLPI, SNX1, SPAG8, SPINK6, SQLE, SREBF2, SS18L1, ST13, STC1, SYNPO, TBC1D12, TBL1X, TCF7L1, TCF7L2, TENM3, TERT, TFAP2C, TFAP4, TGFB2, THBS1, TIGAR, TM4SF1, TMEM102, TMEM186, TNFSF15, TPM1, TPM4, TTC38, TTPAL, TUBB6, TXNRD2, UQCC3, USP18, VLDLR, WNT5A, ZC2HC1C, ZIC2, ZNF804A, ZNHIT2, ZSCAN16, ZW10
